Paper: PMC9837180
Gene lists read by software from the paper's tables and supplementary files (Rummagene). Names were converted to human gene symbols, whatever the organism studied; row order is not kept.

Column: 42003_2022_4403_MOESM3_ESM.xlsx-Figure_4A-B-Figure_4A-B; 42003_2022_4403_MOESM3_ESM.xlsx-Figure_4A-B-Unnamed_14; 42003_2022_4403_MOESM3_ESM.xlsx-Figure_4A-B-Unnamed_18; 42003_2022_4403_MOESM3_ESM.xlsx-Figure_4A-B-Unnamed_22; 42003_2022_4403_MOESM3_ESM.xlsx-Figure_4C-D-Figure_4C-D; and 7 more
Caption: are included in this published article and its supplementary information files, including Supplementary Data **1**  Supplementary Data 1
Genes (23): CXCL5, IL7, CCL11, IL2, IL15, CXCL10, CCL2, CCL3, LIF, IL4, IL9, IL3, IL17A, IL13, CCL5, IL5, CXCL1, IL6, CXCL2, CXCL9, CCL4, VEGFA, IL10
